Paper: PMC3742107
Gene lists read by software from the paper's tables and supplementary files (Rummagene). Names were converted to human gene symbols, whatever the organism studied; row order is not kept.

Column: v1.xml-Table_1-Unnamed_0
Genes (5): SPEN, KRAS, MLH1, TP53, BRAF
